Paper: PMC12069775
Source: Rummagene, which extracts columns of genes from supplementary tables. Genes are given as human symbols even where the study used another organism, and not in the table's order.

Column: 12672_2025_Article_2582.nxml-Table_2-Gene
Genes (15): CD3D, CD3E, CD3G, CXCR4, GZMB, HLA-F, IL2RG, ISG20, LCK, LRP1, NCOR2, OGN, PLAUR, SH2D1A, TAP1

Column: 12672_2025_Article_2582.nxml-Table_3-Index_factor
Genes (9): CD3G, CXCR4, IL2RG, ISG20, LCK, LRP1, OGN, PLAUR, TAP1

Column: 12672_2025_2582_MOESM1_ESM.docx-0-CCAI
Genes (7): CD3G, IL2RG, LCK, LRP1, OGN, PLAUR, TAP1
